Gene lists read by software from the paper's tables and supplementary files (Rummagene). Names were converted to human gene symbols, whatever the organism studied; row order is not kept.

Genes (1000): HRG, RPTN, SOS1, GMFB, PNPLA5, TMEM9B, CD14, PRKCZ, TRPM7, MRGPRX4, CENPM, ANKRD30A, OR2C1, CHAT, DEFB127, DEXI, OR51V1, SRC, VPREB1, CBLIF, TOMM22, OR13D1, RETNLB, DNAH2, TEX55, KCNK16, KRTAP17-1, TYR, DLC1, GLE1, C8B, KRT76, KRT38, PRSS37, OR6A2, PIWIL3, TREML4, OR2AT4, RAB5A, ZNF622, DCAF4L2, KRTAP11-1, H2BC1, TCHHL1, ASH1L, SSTR4, KRTAP13-1, SLC22A12, ITGB1, CNPY1, NARS1, PRLHR, LTBP2, DEF6, PPP1R12A, VN1R2, NTF3, IFNA6, EZR, GHSR, GPR32, BORA, RFPL3, TJP1, OR14K1, GLRA1, OTX2, NCR2, KRT40, IL36A, OR52A5, KRT73, KLK12, MMD2, RTN2, RBP3, OC90, OR51F2, NR2E1, PLA2G2E, NLRP9, TAS2R9, SEMG2, KRT36, TMIGD1, KRT75, DSP, MAS1L, RESP18, H4C7, TRIM42, MRPS18A, NKX2-1, KRT78, VCL, LRIT2, DUXA, TEX101, FERMT2, PFN1, TMOD1, GJA8, DCANP1, ANTXRL, TPD52L3, DSG4, OR2T2, TAS2R13, CST5, MBL2, DMRTC2, GPR139, ITGA6, OR7C2, ARGFX, RAPGEF1, FOXR1, SLC22A6, SERPINA12, SIGLECL1, OR2T5, ROCK1, PRSS38, ARHGAP32, SLITRK1, PARD3, TRIM48, IFNA4, ZSWIM2, BCAR1, TCF7L1, SYMPK, KRT74, ZFC3H1, KRTAP10-11, P2RX4, CST8, MEPE, GK2, FOXB1, SPATA16, LHX5, DIAPH3, ITGA10, PAX1, C17orf78, TAS2R16, OR2J2, MARK3, WASF3, CLRN1, CYP11B1, GLT6D1, KRT28, ITGB4, STRIP1, SPPL2C, OR7A17, KRAS, PAX4, ARHGEF7, VPS53, CELA3B, CYFIP1, VAV3, CCT8L2, LYZL6, GRM6, OR1A2, MC5R, OR1G1, PRKCE, DEFB123, ATP6V1G3, MYF5, IFNA17, PIK3CA, TAS2R8, OR5M1, SLC22A13, PRAMEF4, CYP26C1, GSX1, OR9Q2, PIP5K1A, CST9, VRTN, SVIL, TBXT, SLC3A2, HEATR1, IL17F, CTTN, KIR3DL3, FMNL1, SCRT2, TSPYL6, ZG16, DOCK2, CFL2, RNF17, GPR152, PPP1CA, AGAP2, KRT71, CSN2, JMY, DCPS, SPC25, TAAR5, SLC6A5, GPRC6A, USP29, ZNF804B, RBM46, OR51D1, ITGA11, KRTAP10-8, OR5P2, DRD3, UPF1, KRT26, QRFPR, RNASE8, SLC17A6, PGD, AQP8, TBX10, MRPS10, OR7G2, UBE2M, PNLIP, MMP27, OR10A2, OR1L6, TXN, IL9, TFAP2D, MUC7, CYFIP2, SEC14L3, CALR, OR6S1, F13B, DSG2, TXNDC8, OR1E1, DSPP, CCKAR, RFPL4B, CBL, THOC5, IL26, KRTAP4-4, DMP1, IAPP, PLD1, OR10A4, OR8A1, FIP1L1, KRTAP9-3, IFNA2, RNASE11, KRTAP26-1, GPR78, SPTLC2, OR8G5, PTPN1, ABT1, TRPM1, MRPL11, OR2D2, PKD1, GBF1, LIN28A, KRTAP5-2, POM121L12, NOX3, CYP4A22, FLG2, DOCK5, KRTAP19-3, FGF3, OR2T10, H2AC1, RNASE9, TAS2R41, CABS1, RBMXL2, PIK3CB, GPR52, OR13C3, NOP56, KRT84, CTNND1, TRPV5, MAPK1, FOXB2, DNM2, PPP1CB, COX6C, GBP7, UTS2R, SPO11, ARPC3, BIRC5, OR2G3, GALR1, FNDC7, KRTAP10-10, BIRC6, TNR, EGFR, FMN1, HAO1, GDF2, CRNN, KRT35, RAX2, PRKCI, HTR2A, LRIT1, TJAP1, VSX2, TAS2R40, TSSK2, OLIG2, MFRP, RAX, TUT1, OR5T2, MBD3L1, OR5P3, RICTOR, ITGA9, TAPT1, FLII, RNASE12, SLC22A9, PDYN, RNF113B, ACTL9, POLD3, OR52A1, RD3, CYP2A13, SLC17A2, FOXN1, TSGA13, TFAP4, HTR3D, MSGN1, TRIO, C20orf173, MS4A5, FGF5, CDK6, MC3R, SULT6B1, BRAF, BSND, BRCA1, POU4F2, KRTAP4-2, WFDC10A, IL21, ADAM20, DMRT1, POLR1C, BPIFA3, OR10H3, KHDC3L, RPL23A, RPS8, ITGA8, PPP1R15B, ARPC2, KRT82, DIAPH1, TBC1D21, SEPTIN14, IL17A, ALPI, NEUROG1, TMEM174, IL31, PDE6H, GPR151, NIPBL, LAMC2, KRT2, FGF9, LRRC10, CRCP, BAP1, ITGB8, WLS, KRTAP10-5, NANOGNB, OR56B1, VN1R4, PPP2R2D, TEDDM1, CCDC172, FMNL2, TAS2R46, ELOA2, WFDC9, TAAR6, IQCF1, HOXD12, PFN2, ATOH1, MET, EXOC3, HOXB1, SPINK14, SHC1, OR5T1, SLC10A2, KRTAP3-2, PRSS58, WFDC11, MMP20, KRT9, ITGB6, SLC6A18, CDK1, CIB2, MAP2K5, CLEC3A, ARCN1, KRT77, OR8B8, CYP7A1, PRMT5, IFNW1, CSN3, GAB1, CDH3, ORC5, SHCBP1L, KRTAP13-3, TRHR, RCL1, TRIML1, LIM2, KCNK18, OR1A1, SLC32A1, NMS, IFNA7, OR51B6, PGK2, GHRH, RNF8, KCNB2, MSN, RTP1, ANKRD28, GSX2, PTPMT1, SMC6, TLN1, ARHGEF12, ALG13, ACCSL, PDILT, CLEC6A, ITGA2, ACTG1, C10orf53, GRM4, OR2T12, TAS2R50, PRLH, TAAR8, IL36B, ALDOA, DOCK7, PMPCA, TAF13, LCT, BPIFB6, GPR26, FCRL4, ZNRF4, ILK, GSC2, TEX44, UBQLN3, CHRNB3, TRNAU1AP, IFNA5, SPEM1, KCNG4, PPP2R2A, POU4F3, PABPC1, OR5I1, ZIM3, SSH2, CATSPER4, FOXE3, OPALIN, NCKAP1, RAC1, OR56A4, TMED10, OR2T27, HRH3, NPVF, HTR2C, CABP2, PNLIPRP1, MED4, OR1E2, SNAI2, TM9SF1, SLC2A7, SART3, ZNF679, SLC7A13, ITGA1, CETN1, APOF, CABP5, TRIM43, GPR148, PARD6B, SPACA7, RPN1, ITGB3, MAS1, CFHR5, ASIC5, GOT1L1, KRTAP4-11, ITGA4, SCGB1D1, MYO9B, ACTL7A, WARS1, IQGAP1, SOHLH1, NEUROD6, TERB2, BARHL1, ZFYVE21, TBC1D22A, FGD6, OR10A5, OR2L3, OPN5, ITGA7, IL38, SUN5, SLC34A1, ACTB, OR4C3, GPR45, SLC22A8, SGCB, SORBS1, MYBPC3, ASZ1, CYP11B2, PARVA, OR4K17, RBM42, LGALS13, INSL6, OR5W2, DBR1, PES1, AIPL1, FIGLA, FSCB, PPP2R1A, KARS1, OR7D4, OR2G2, GEMIN4, FEZF2, OR1D2, UMOD, OR11A1, BPIFB3, DOCK1, MS4A13, UBE2I, LORICRIN, REDIC1, MRPL17, IL22, RAF1, IFNA16, PROP1, DPRX, PIKFYVE, KRT37, DKC1, GRB7, GPX4, CEBPZ, TMPRSS15, TUBB, OR2T4, CENPP, TAS2R42, STATH, OR5T3, OR5V1, PPP1CC, IL25, DEFA5, CRYGB, LLGL2, ARHGAP5, OR14A16, EVL, SIX6, PRDM14, S100A7A, OR52W1, CACNG5, GCM2, POTEG, OR4D1, EPB41L2, KIF2B, KCNA10, MYH14, SAMD7, GML, CCL1, PLA2G4E, MRGPRD, IFNA8, EIF3J, SRP9, TMPRSS11A, IZUMO2, KRTAP10-1, ARHGEF28, CACNG2, GCG, MAT2A, SLC13A1, TCP1, EIF3A, PRKCA, DNAH7, TGM6, KANSL2, GABRA6, KEAP1, PATJ, SLC25A2, C1orf146, OTOR, NLRP4, SEPHS2, CFL1, OR4D9, IFNA21, PTPN11, CDH1, OR52K2, OTOP1, PTF1A, TSHB, TAS2R1, SPRR4, RDX, C10orf120, NOP14, MRPL27, AICDA, ITGA5, TBR1, INS, CACNG3, DDX4, TAS2R60, RFX6, TCF7L2, GNAS, JUP, OR4D10, OR4D11, PYROXD1, UBA3, NOTO, RACGAP1, EEF1E1, ATP4B, ADAM2, MTNR1B, PRSS55, CD200R1L, PI4K2A, IL13, MARK2, TAS1R2, DST, PRDM7, SPATA21, RHOF, KRT85, KRT25, C16orf78, MYH9, KRTAP13-4, HTR1A, KRT33A, CRKL, LIPM, ADAM30, NLRP8, FNDC9, CLEC2A, CDH2, PRAMEF2, TPH2, NISCH, ARHGAP29, PDPK1, TUBA1B, PDCL2, ITGAV, OTP, PBOV1, ITGB1BP1, DEFB126, FFAR1, SLCO6A1, OR2W1, WDR70, PTK2, BCCIP, EXOC2, EFCAB3, IL12B, NONO, DDI1, RNF5, ABCG8, OR6V1, OR51T1, HTN3, OR1N2, ITGB2, KRTAP10-2, OR10Z1, MT1B, GOSR2, IFNA14, HCRTR2, CLDN17, TRIM60, SERPINA9, CST11, CST9L, MMP26, SMG6, DARS1, PARVB, GJA10, PAK2, UROC1, FECH, LCN9, PI4KB, KIF2C, ZP2, RPS21, TSSK1B, SOX1, LALBA, ASB17, CDC37, BMP10, CDCP2, DEFB129, PXN, CLCA1, OR52B6, CTNNA1, EXOSC1, ARHGAP11A, OR2D3, OR52L1, IGF1R, TSBP1, ZNF648, TPRX1, GPR31, GH2, ITGB5, KLK9, KRTAP15-1, SLC36A3, CNBD1, MC2R, TAAR2, NKAIN1, PRDM9, PRAMEF1, EXOC4, INSRR, TAS2R39, PSMB7, CSNK2B, ADAM18, ENTHD1, FERMT1, GRM5, POTED, AFG3L2, PGLYRP2, TRIM67, DDX24, RACK1, ARF1, IRGC, HDGFL1, HTR3E, DEFB118, CTNNB1, FGF4, OR52B2, PPP3R2, ANAPC10, INSL5, RTP2, OR5M10, SFSWAP, FZD5, NEUROD4, OR10H2, ITGB7, OR5AU1, TUBB4B, GABRA1, LYN, TMEM207, TACC3, LBX1, PCARE, CDC42, SLC22A25, NEUROD2, OR52M1, GPX6, SERPINB12, ACTR2, MS4A10, GPX5, SNRPD3, PRG3, SCN10A, SPTLC1, EP300, PSKH2, CFLAR, SLC18A3, ITSN1, ERBB2, CYLC2, TMPRSS11B, CSNK2A1, POLE, SLC6A7, LHX3, FMN2, IFNK, SOX14, RHOA, OR3A1, CTNNA2, MRGPRX2, IFNA10, OR4C11, GRB2, TKTL2, NANOS2, MYL2, OR10R2, DRGX, ART1, OR8U1, PDCL, UBR4, TRMT6, HTR3C, SLC39A12, OR5C1, LGALS14, CNTNAP5, MORC1, MSMO1, TMPRSS12, KDSR, NLRP5, SUPV3L1, PPP2CA, NDST4, HNRNPH1, FUT5, SQLE, RBPJL, GFRAL, ABI2, IFIT1B, IL3, TMEM225, RPS4X, DEFA6, H1-8, SPACA1, TAS2R7, OR10H1, OR52E8, HTR5A, ACTL7B, WDR77, SLC25A31, ZP4, PRKRA, ARPC4, GFRA4, RPL27A, DMRTB1, NKX2-2, SPAG16, CDK4, OR10J1, TCF7, TAS2R43, MAP3K7, UBTF, CER1, BRDT, ADAD1, IFNB1, FMNL3, RNASE13, KRTAP13-2, COBL, CEP290, ITGA3, PANX3, MRGPRX1, AFM, POTEH, ACTR3, ECT2, TSPAN16, ATP6V1E1, GALR3, OR12D3, WDR43, PLA2G2F, XAB2, TPBG, FGF6, CDC40, INSM2, DOCK10, NDEL1, MCM6, KRTAP10-9, CRX, RNPS1, RHO, OR2H1, APOA4, PRB4, CDC45, BPIFC, KIR2DL1, DAZL, OR2C3, CCDC83, TRPC7, GALNTL5, MAP3K2, SDR9C7, COP1, SON, APC, PGLYRP3, OR56A1, EIF4A1, POU5F2, RXFP2, CSHL1, ITGA2B, GSTA5
Column: 41586_2026_10843_MOESM5_ESM.xlsx-Minipool_Target_List-GeneSymbol; 41586_2026_10843_MOESM6_ESM.xlsx-Minipool_Library-TargetGeneSymbol

Genes (7): ITGB1, SQLE, SF3B1, ITGAV, KIF11, POLR2D, MSMO1
Column: 41586_2026_10843_MOESM6_ESM.xlsx-Single-gene_Validation-TargetGeneSymbol

Genes (7): KRAS, APC, TP53, TERT, NRAS, SPOP, ESR1
Column: 41586_2026_10843_MOESM8_ESM.xlsx-Fig1c-_alteration_frequency-Feature

Genes (1867): SLC2A11, PLPP6, IFRD1, TBL1Y, PATJ, TMEM255A, CNPY1, OAS1, TLR8, PIGA, PATZ1, GSTM1, PRKAR2B, KLHL34, XKRX, ZNF711, C19orf33, MARCHF9, TMEM164, CPA4, HNRNPH2, PNPLA4, C3orf38, CCDC43, TZMP1, ERAS, BEX1, XAGE3, ASIC3, GLIS3, TCEAL7, THEM4, TKTL1, WNT7B, THNSL1, SLC13A4, HPRT1, ARGLU1, TESK1, ARG2, RORC, C7orf57, NGDN, POLR2J, FAS, UBE3C, OR2T10, TRAPPC14, PLS3, LPAR6, PHEX, TMEM229A, FBXO24, EFNB2, AKAP14, ENOX2, CHM, PRTFDC1, GIMAP6, CHRM2, TM2D1, MRGPRX1, WDR44, CREB3, IL1RAPL1, IRF9, GPC4, RINT1, LRRC10, DMRTA1, ZMAT1, DCUN1D4, CHIC2, SAT1, TES, GLA, VLDLR, INSL6, SMC1A, COPS6, CUL4B, CDADC1, RIIAD1, ARL11, NF2, CALU, LRGUK, OR4K1, KRTAP9-6, TREX2, JUN, CD40LG, SEMA6C, CBLL2, MAFB, EQTN, SRD5A3, RP2, OR4K13, SLC26A3, ZNF133, ZNF681, DERL3, C2CD4D, FXYD5, CCL27, IFNK, SF3A1, COL4A2, GPAT3, ABCA4, STARD8, WASL, DGKI, DMAC1, THAP7, OR2T11, PRRT4, PLP2, H2AL3, PRND, F10, TRPV5, TRIO, LOC128031837, PLAA, NRF1, TMEM47, PLXNA3, DNAJB6, RFX5, PYGM, TFE3, SGCE, CD55, PRPS1L1, TAS2R4, TAS2R3, RFX3, UGT2B17, TOPORS, HERPUD2, OCRL, HACD4, EVI2B, BUD31, ZBTB33, RNF113B, SOX21, GSTM2, LANCL2, DAD1, MAP3K15, SCNM1, NUDT2, TFDP3, SHH, MID2, BCAR3, BRWD3, NLRP2B, USP9X, RIPPLY1, BORA, TSFM, GPR180, UCHL3, PPM1F, TEX13A, MEGF6, ADCK2, PPP1R3F, TSPAN6, ZNF490, QKI, TBC1D25, SACK1G, GDI1, DAP, FAM131B, KDR, GRIA3, BCOR, TBL1X, FAF1, IFNB1, CLN5, ERMP1, ETNK2, POP7, NOS3, SLC6A5, AMELX, MOSPD1, FAAH2, RGP1, AR, MTCP1, DEFB128, SLC37A3, MAGED2, TNMD, RB1, GIMAP1-GIMAP5, MRPL21, CREB3L2, ZDHHC9, IFNA14, CT47C1, GABRE, CASD1, MNX1, KDM6A, FAM133B, ANKRD33B, FMC1, FBXL3, NF1, CDC42SE1, SDF2L1, CXorf65, ZC3HC1, KDM5C, MOSPD2, SMPX, ZIC2, GSTK1, SYTL5, CDK6, DIAPH2, SPRYD7, NHS, NFKBIA, GNB2, CCIN, PLCG1, ICMT, CDCA4, ASB15, G2E3, IL13RA2, NOL6, DCAF11, RABGGTA, RPS6KA6, FASTKD5, PIM3, SCFD2, GPALPP1, UBQLN2, SELENBP1, ZC3H11A, DENND11, SLC24A2, IFNA16, IGSF1, ADGRG2, UQCR10, FAM3A, ATP1B2, GIMAP2, FGF4, RAP1B, PIP, BIVM-ERCC5, COG5, B4GALT1, SF1, ADAMTSL4, SLC9A6, MTMR12, PSMD4, CYREN, VIM, GAS2L1, SLC22A17, LAMB4, RBM23, PPEF1, DDX53, VIPR2, GPR153, PRRG3, CBLN3, DENND4C, PSMD8, GPR183, CD63, KCNRG, CYLC1, MBLAC1, DOCK11, PLEKHD1, MAGEC1, TAS2R60, GJD2, UFSP1, MORC4, F8, CLOCK, DNASE1L1, RCL1, SPATA31F3, RBMXL3, PSME1, DHRS1, SCG5, KLF12, PNPLA8, LSM8, OR4L1, CCDC71L, SYP, PAX9, MPHOSPH8, MRGPRD, RTL8C, CCDC107, ATXN3L, OR5P2, DCAF5, TPP2, AJUBA, COL9A1, SMIM24, TFPI2, FAM240B, EGR3, AGAP2, RBMS2, ZNF277, LGI3, LRRN3, PCYT1B, TCEAL2, PPP1R35, KRIT1, P2RY4, LTO1, ARID3C, NXF3, OPN1SW, CXCR3, MAGEB10, OR4S2, IFIT1B, APOL3, TMEM209, ZNF775, STAT6, KDM4C, CPA2, ARHGEF16, ATP1B4, MOSPD3, IMPDH1, PRSS37, ZFX, POGLUT2, TMEM139, AMMECR1, ABHD4, LRRC19, AGTR2, HORMAD2, ABHD11, CADPS2, UBAC2, HIPK2, ZNF862, RAB9A, ZNF32, LOC128031833, RRAGB, RIBC1, NLGN4Y, BAZ2A, DOCK9, FGD1, PPP1R14A, CCDC22, OR4E1, KCNV2, SLC13A1, ARHGEF5, LOC728743, TSPAN7, WAS, GOLPH3L, ANKRD10, SFTPC, LRRC61, GIMAP1, FNBP1L, LNX1, GGACT, MINDY1, SPMIP1, IFNE, SPATA31G1, STAG2, NRL, XPO7, CER1, TSLIG3C, SPMAP2L, TMSB4Y, DNAJC30, CIROP, HILPDA, SLC7A8, SNAPC3, PTF1A, CORT, DLX5, NUPR2, ZNF280C, NEDD8, MKRN1, RCBTB2, B4GALNT1, CALCR, RBM41, GLS2, USP15, PLXNB3, VGLL1, VSIG4, SERTM2, GPR33, SCML2, EBLN1, VGF, LURAP1L, ATP6V0E2, SLC10A3, RSPH14, OTULINL, CABP7, IFT74, BEX2, KCNH2, PITRM1, FLNC, SLC45A1, MECP2, MAOA, LRP1, EIF5, SEPTIN6, SYN1, TM9SF2, DDX3Y, KIAA1549, TAFAZZIN, RPA4, WWC3, DCTN2, AASS, ZNF800, C8B, APLN, CAAP1, ZDHHC21, MPP1, FRMD7, SYAP1, OTULIN, SPAG8, CMBL, MDFIC, GNG5B, GDF11, OTUD6A, DZIP1, ACHE, AK3, TRMT2A, LCE3B, GOLT1A, PHYHIP, ISX, RTL5, SLC16A12, RASL11B, FRMPD4, SETDB2, MET, STOML2, MAGEB17, EXOC4, ZNF157, PDLIM5, LIPN, RPL36A, CASTOR1, ATXN10, L1CAM, KLHL13, FOXO4, SDHAF4, MLLT11, PRR32, OR9A2, ACOT1, FITM1, NALF2, GPR50, MZT1, GALNT16, RASL10A, ITIH6, SMIM26, RBM3, IPO4, DEFB127, TMOD4, BIVM, PRSS1, CFHR1, NCAPG2, SHROOM2, PSMB4, GLOD5, DGAT2L6, ESX1, TUFT1, RNF38, BRCC3, COMMD6, PRDM8, PAXIP1, AGBL3, APOBEC3A, XRCC2, ZBED6, XPNPEP2, GSDMD, GBX1, H2BW1, RNF32, AUTS2, TCEAL4, RRAGA, ANGPTL3, SIGLEC14, INHBE, REPIN1, MAX, OR4M1, COL4A1, OTC, NOP10, GIGYF1, PPP1R15B, PDZD11, GDPD2, EGFL6, KIAA1210, IRAK1, LRRC66, TCHHL1, MAGEB16, COQ2, MAP7D2, RPS4Y2, FZD2, PCID2, F9, GPRASP3, MGAM2, ING1, PRRG1, PRORP, SH3KBP1, CYBB, FMC1-LUC7L2, POT1, TAF11L12, DTX3, APOBEC3B, ATRX, DCAF12L1, DMTN, C1orf56, TAS2R41, USP11, EMC9, CHMP5, CELF5, UPP1, PGRMC1, SIT1, COL4A5, CCT2, RPL37, PDIA4, PWWP3B, IFNW1, PAX4, FGF13, JAK2, FBXO7, LUC7L2, NUP62CL, HTATSF1, HMGN5, MGAM, HPSE, SRPK3, HLA-C, REN, TSPAN33, PCDH8, LMBR1, LIF, COMMD3, ALDH1B1, XBP1, ZNF777, ZNF667, ZFHX2, AWAT1, UXT, ATG9B, PIP5K1A, PHF24, GCLM, ANKRD63, RTL4, MEST, CLDN2, MAGEA11, KANK4, FLNA, TEDC1, HRCT1, SOWAHD, CITED1, CLCN1, MGME1, ASB10, MAGEC3, CFHR3, TMEM165, TSSK4, CXorf49C, ATG4C, CEP135, FGF3, MYL10, TPT1, GRIPAP1, IFIT5, EFNB1, STEEP1, EBPL, TANGO2, RPS6KA3, TP53, SPAM1, GEMIN8, POU3F4, XIAP, TRPC5, CPED1, TMEM140, FOXR2, CD99L2, DOCK4, USP26, PRPS2, TEK, RBBP7, SRPX2, SPECC1, PARP12, CGN, ATAD1, ABI1, VPREB1, KANK1, TRIM13, SUV39H1, TMT1B, UTY, SH3BGRL, ATP6V0B, TMEM272, OR13H1, LAMTOR4, BRS3, TCEAL1, GAGE10, ESYT2, HEATR5A, SLC26A4, PSMD10, SMARCA2, OR10P1, BTNL3, DLD, UBE2A, ADAMTS16, CCDC160, SIRPB2, DLX6, SMIM38, MEPCE, REEP4, KCP, ZCCHC13, POLA1, ETDC, CRIP1, DNTTIP2, SBF1, ERH, HAO1, DEFB129, TRIM24, PPP1R3A, SMARCA1, SLC35A2, MTMR10, FGF17, ITGB1BP2, MUC3A, LOC128092247, CLCN5, H2BK1, ARMCX4, OMA1, SIGLEC5, MOAP1, ACTN1, TSPAN1, NCBP2L, P3R3URF, ZNF467, IDS, PDZD4, OR4C6, OR2AE1, CEP41, RNLS, RPL39, C20orf202, WNK3, PHF14, OR52N5, FIP1L1, LOC122319696, COXFA4, RNF31, SAMTOR, OR2S2, KCNK6, TMLHE, NAA10, CPM, KRABD3, APOO, GABRQ, RBM33, RERE, IFNA21, INSL4, CCNQ, LRRD1, SH3GL2, YEATS4, ARX, RBMX2, DCTN3, HDX, CHRDL1, APOF, CDKL5, ZBTB39, DMRT1, MRPS15, ZC3HAV1L, OR52N1, HTR5A, MBTPS2, CLEC5A, CTTNBP2, ZSCAN25, DEFB132, TPK1, SNX12, MCM7, CSTF2, CCL21, ASB11, RAB39B, CDKN2B, KISS1, PNCK, SYTL4, PHF8, CHPF2, TMEM81, PRMT5, SLC9A7, OR2A5, EPHA1, SLC1A1, GIMAP5, PAK3, PIK3C2B, GPR174, LGALS3, CDC16, NUP205, PAGE3, CXorf38, FAM133A, VANGL1, GAL3ST1, SEC61G, BEND2, CYRIA, GALT, GPR37, SHROOM4, GIMAP7, PUM3, PLP1, EEF1AKMT3, ENKUR, TCEAL8, RS1, PQBP1, RAB9B, CXorf58, VEGFD, XAGE5, APEX1, ITM2A, TPRG1L, NADK2, NBDY, HAPSTR2, C9orf72, TNFSF13B, CAB39L, ARMC3, ACTRT1, ANKIB1, NFASC, CRIP2, FRS2, PARK7, PLIN2, EWSR1, RASGRP4, TAS2R40, IL1RAPL2, ASB12, REC8, ERCC5, FHL1, OR6B1, PIP4K2C, JPH4, TSPAN12, RANBP6, EVI2A, SIRPB1, CHD1L, PLEKHH1, STK24, MTMR1, NYAP1, ZCCHC12, POF1B, CCT5, KIT, FUNDC1, AVIL, ARSL, NOBOX, MAP4K2, SSU72L6, C14orf119, AVP, PSG4, AP1G2, FAM3C, MYSM1, LOC127933115, RIPK3, THOC2, ALKBH5, ERVMER34-1, GLDC, RAB15, PABIR2, ATP2B3, NDP, S100A10, COPB1, G6PD, CDC37L1, SFRP5, RAP2A, OR11H6, TDRP, MYO1A, ZNF583, EXOC3, FAM135A, PTPRD, GPC3, SLC35E3, ZNF687, PTEN, C13orf46, METTL1, ATP6V1F, CTPS2, SAXO1, AHCYL2, HMGB3, MSL3, CTSG, ICE1, SMARCD3, ZFP92, ABCB8, CFAP47, DOCK8, FOCAD, ATP6V0A4, ZRSR2, PRSS58, LHFPL1, TUSC1, ZNF282, RHEB, EIF1, GATAD1, OR56B2, PMPCB, PPP4R3C, PAPOLB, MRPL52, NXPH4, PDYN, COPS4, NOP9, NAB2, ACKR5, AKR1D1, CLCN4, SMIM44, CHURC1, UHRF2, METTL17, MAGEC2, ELK1, ZNF182, SPATA18, RNF128, HCCS, PTCHD1, EVL, CMC4, PTPRZ1, KCNE5, PSIP1, S100A11, TIMM17B, GIMAP8, DENND2A, RCBTB1, BCL9, KMT2E, PCSK1N, GARIN1B, HLA-DRB5, GNG11, HUWE1, TYRP1, ING3, ZNF92, PLEKHG3, BRIX1, HCFC1, CIMAP1B, GPR85, ABHD13, TRPC5OS, LIPA, GATA1, RCC1L, FSCN3, SRP72, GDNF, LCE3C, LRRC4, MAP7D3, MTMR3, WNT16, ZNF718, RBBP5, FHIP2B, MORF4L2, MYEOV, AMOT, CLIC2, LIN54, TAF9B, BCAP29, TMEM215, ANKH, KLHL15, LOC730098, ZFYVE26, RPL36A-HNRNPH2, NFATC4, LEP, CRYGN, METTL21C, CYP27B1, STAMBPL1, GARIN1A, LOC128071545, CLTRN, BEX4, IRS4, NUB1, DAOA, GRPR, SMKR1, IFNA6, MTM1, KLF14, NPHP4, MDP1, ANXA9, TSC22D3, SPRYD4, KIR2DL4, DYNLT3, PLEKHA6, LINGO2, FREM1, SH2D1A, PTGER4, CUL4A, HDAC6, FAM9B, WDR20, LIPM, PGK1, SPAG6, RTL3, ACE2, TNPO3, WDR13, OFD1, ARMCX5-GPRASP2, FOXG1, LYZ, NRK, CUL1, ABCA13, MCF2, KLF8, LPAR4, UBL4A, GNAZ, ATP11C, PIBF1, KDM7A, DCX, AKR1B1, RASGRP2, ZNF212, BLOC1S1, PLXNA4, R3HDM2, BRD10, BRAF, DEFB125, BTK, USP27X, VPREB3, UBA1, FMR1, ASB9, OR6V1, COMMD3-BMI1, ARR3, LRTM3, MAPK7, ARHGAP6, NMU, PSMC2, NXT2, TMEM168, CLPS, SEMA3D, MOB3B, INSIG1, ADGRG4, PRKAB2, MED12, CIDEB, CETN2, TMEM225B, TMEM178B, ARMCX2, PDSS1, FATE1, SLC25A43, ARHGEF25, TMEM176A, RADX, NKX2-1, NAP1L2, GPR143, CFL2, EN2, NUDT18, RAB33A, RTL8B, GPRASP1, ZNF723, IFIT1, FAM180A, OR2A14, SLC7A4, MAGED1, PJA1, GSPT2, SYPL1, COL26A1, MAOB, AGAP3, CT83, SLC38A5, TMEM121, NYX, MAGEB1, PRAME, ATP23, RNASE12, DMRT3, ARHGAP9, TCEAL3, REM2, VSTM2A, PIN4, PDK3, SLC1A3, ASZ1, ZNHIT1, DNAJB5, DDX1, ATP6AP2, OR2A2, DUS4L, SAMD9L, NFIC, CSNK1A1L, RNF133, IFNA13, MPDZ, NUP107, GIMAP4, CALD1, RAB41, CFP, EPO, BCL2L2, NUTM1, ZNF74, MIEF2, ST7, OPHN1, C8orf58, SNRPB, RLIM, STMP1, IL13RA1, GLI1, PRDX4, MTPN, ZNF287, CCND1, AMER1, INTS6L, SPINK2, NOA1, ZNF425, OGT, ENSA, GPR119, NDUFB6, IL2RG, ARF5, IL33, ABCF2, PRNP, ARHGEF9, TMEM31, RASD1, TGM6, CHRAC1, PNMA3, ARHGAP4, NEDD8-MDP1, DAB1, BEX5, MOGAT3, SPIN3, MLANA, H2BW2, TIMP1, TAB3, ZNF70, DENND3, ACOT9, SLC35B4, RPS6, OR2A12, CDPF1, HR, YDJC, ZNF786, CENPI, ZFY, NRP1, C8A, ACP6, AIFM1, ARSH, CPA1, AGK, ITGB1, TSPYL2, TRO, OR4C11, CHST7, MARS1, TXLNG, L1TD1, SUMO4, PBDC1, SLC16A2, MRPS17, UPF3B, VTI1B, STXBP6, DGKK, REPS2, PDGFRA, OR4N5, CBLL1, HTR2C, SSR4, ZNF185, SLC10A2, SVOPL, PPP1R3E, GPRASP2, SCO2, EXOC1L, LCE1D, NFIA, TUG1, S100G, SNRPE, ATP6AP1, CHCHD3, NEBL, RNF113A, TYMP, EMD, GCC1, TCEAL9, PRICKLE3, ATG4A, ACTA2, GPX2, ZNF280B, FZD8, BAMBI, LOC128125814, ENHO, SLC7A3, GNGT1, DCAF8L2, ZFP14, KANTR, RBMX, MCL1, TMTC4, ABRAXAS1, TMUB1, CDC42BPG, PUDP, SPANXN4, ANKRD22, BMI1, RPTN, ZCCHC3, PHKA2, PRKAA1, ATOSB, ERCC6L, MMP14, GPR132, MID1, BMP1, KLHDC10, EMC4, GPR34, USP51, RANBP3L, USP46, PEX1, SOX3, TSPAN31, VCF2, JADE3, GRM8, DNAAF6, EZHIP, KPNA3, OGFRL1, SERPIND1, RAI2, CCDC157, AP1S1, PCK2, KLLN, DEPDC5, GPR82, POLR3F, DIS3, PPP3CC, PAGE1, MSRB2, RPGR, ATPSCKMT, GNL3L, VOPP1, CCL4L2, BEX3, XK, AKAP9, KCND1, TRIP6, NOM1, WDR91, LAMB1, MAGEA8, NLGN4X, ARL9, ADAMTSL1, GAB3, GLRA2, PLGRKT, DYNC2I1, HAUS7, ZNF81, ZC4H2, SLITRK2, CCL3L3, ZIC5, CCL19, CDK4, MRPS18C, HMGXB4, FYB2, HOXA5, PCCB, ZFP36L1, RHOXF1, FAM199X, TIPE2, SLC6A14, MAGEE1, ZYX, NEMP1, KLF5, NHSL2, PIK3CG, APOOL, TMEM213, BMX, PDCL2, VCP, ATP5F1B, SATL1, PRKAG2, MYCN, SMO, RDH5, LDOC1, EDA2R, STK26, EZH2, TMSB15A, ARHGAP36, MLLT10, SH2D4A, TEX30, DMD, PLOD3, PRIM1, MTAP, EIF2S3, SDR9C7, LZTR1, SSMEM1, SCML1, CDKN2C, THEM5, CCDC171, PRMT3, OSM, FGGY, PKD1L1, IZUMO3, ERRFI1, CNOT4, LPCAT4, SHMT2, CHST3, OTUD5, PIP4K2A, MMGT1, DACH2, LMOD2, PKDREJ, MBNL3, PARD3, DRP2, UBE2H, TSR2, DOK2, FGF16, ALDH3A1, MAMLD1, MBD6, SLC39A14, CHCHD10, RAB19, GJC3, TAF11L11, TRAPPC2B, ALG13, NDUFB11, INHBC, PNMA5, RBM48, KEL, DRC11L, SPATA6L, GABPB2, SRPX, POGZ, MFAP4, RAP2C, PODXL, ACSL4, CNGA2, OR2F1, ZNF582, OR4K2, APEX2, SPMIP6, MLNR, AKAP6, ZNF449, WDR97, DMRT2, SPINK4, RBM28, PIM2, PIWIL2, KCND2, GAL3ST4, ARMCX3, ZNF730, MAGEA10, PORCN, RPS4Y1, CNTNAP2, TGM1, NYNRIN, BCORL1, SASH3, MKLN1, SMIM10, KLHL4, CPNE6, SLITRK4, TSGA13, PIR, ABCB7, GUCY2F, TMEM187, DOHH, TTC39B, AWAT2, SRY, CCDC136, DEFA6, LRRC17, PRPS1, LIPK, TPD52L3, MARCHF6, GJD4, CCDC116, RGN, FTHL17, AQP3, OS9, RTL8A, CMTM5, NBAS, ATP7A, MAGEE2, TAS2R38, ARHGEF6, CAPN6, DDX3X, DLG3, TAF7L, C14orf132, KDM5D, DEFB126, DR1, AFF2, SMS, SND1, VPS72, LRWD1, RTL9, BNC2, MAGEA1, PAPSS2, CTDSP2, RASSF2, ATP4B, BMP15, GALNT11, FNDC3A, HSD17B10, CRACD, CFTR, BCAS1, USP9Y, KCTD12, NCLN, INSM2, CLDN34, PTN, AOC1, SMCR8, RNASE6, DLEU7, BET1, HOPX, MIF, NOX1, SPIN4, PIGO, ENO1, MAGEB18, DNAJB9, SEC31A, STS, MTFP1, HELQ, ARMCX5, HDAC8, ACTC1, DORIP1, RIC1, TGDS, ABCD1, ASCC2, TRIB2, PPAT, AKAP4, SLC25A14, PRR14L, IQSEC2, RAB11FIP4, GPRIN2, CNTN2, TENM1, MCTS1, HEATR4, FBXO33, PABPC5, VMA21, LAMP2, BPGM, IFNA2, CELF3, IMMP2L, CNTFR, EDDM3B, IGFL3, PDCD1LG2, MLLT3, DDIT3, WEE2, PAGE4, ZAN, C7orf33, DEGS2, NPVF, RBM10, THAP9, BCLAF3, LTB4R, GPR101, MRPL9, FTSJ1, NLGN3, LIPF, CERS2, CASP2, MID1IP1, UBN2, CDK5, PDHA1, NDUFA1, IL25, TMEM35A, RDH16, IRAK4, C1orf185, MRGPRF, CHMP4A, NDUFA5, TRMT6, DOCK7, SERPINA7, GPR173, YPEL1, LONRF3, FGF19, SLC25A53, ANKRD7, LRP10, CDKN2A, ABCF2-H2BK1, NEXMIF, DIPK2B, RAD51B, TMX4, DNAH5, ZNF726, WNT2, GPR18, SERPINE1, ARVCF, PAICS, CCDC120, AIFM3, NPM2, OXA1L, FASTK, RBM17, NUDT14, ELF4, DCAF12L2, NFIB, LRATD1, GFRA2, SKIDA1, RDH12, SRRT, NEUROD6, OTUD1, TFEC, SOFU1, RARRES2, GSX2, AVPR2, EXD2, MAGEB5, TBC1D8B, IGFBPL1, HSP90AA1, NRCAM, LTB4R2, TBXAS1, CLDN15, DUSP9, LRIG3, HEPACAM2, NR0B1, ZMYM3, NAT16, CNKSR2, ELAVL2, ECM1, IDH3G, CYP51A1, CDX4, LUZP4, PCDH19, OMG, FAM120C, CASK, CPA5, ORAI2, LAGE3, FAM50A, CLEC2L, NAP1L3, COL1A2, GALNTL5, DUSP21, POLR2B, TEX13B, HRURF, TEX13D, GGN, ALAS2, OR4K5, WDR86, SEC14L3, ADM2, MED14, SDR39U1, IRF5, LSMEM1, SLC5A10, LIPJ, TOX4, ZIC3, YIF1B, P2RY10, AMELY, TAC3, C22orf15, NFX1, CCDC50, ZMAT5, PRAF2, CARMIL3, PUS7L, KIF5A, TRMT2B, FANCB, OR4P4, MYO16, FRMPD3, KHNYN, GMPR2, EXOC1, FGF5, TAS2R16, CDK16, CAPZA2, COL4A6, PIP4P1, PABIR3, SLC6A19, PTPRN2, LRRN2, ZC3HAV1, IFNA8, SLC25A5, C1GALT1C1, NALCN, MPC1L, GPM6B, LOC128706665, PLAC1, MRPS33, DUS4L-BCAP29, RPS4X, TRPV6, HS6ST2, COXFA4L2, KLHL9, HBP1, ZCCHC18, EGFR, OSGEP, FEZF1, LIMK2, TBX22, LOC128071544, IGFBP7, LINGO4, STRA8, DCAF8L1, TMEM176B, THTPA, MDM4, PHF11, TDRKH, LRRN4, EIF1AY, SOX13, OR13J1, FANCG, TBC1D10A, XAGE2, VSTM1, B4GALT2, CNTLN, TAS2R39, MDM2, DHRS2, TACSTD2, SUN3, SPRY2, CMA1, EFHC2, LRCH2, CD274, ARL13A, ZNF398, SLC52A3, EMID1, OXGR1, PIK3IP1, SLC4A2, OR6S1, MAGEB4, TINF2, IL11RA, CACNA1F, THAP5, NAXD, ZNF275, IGLL5, UPK3B, FOXP3, IL23A, ARAF, FOXP2, ARMCX1, MEN1, GPR22, RPP25L, TASL, PHF6, PPP1R2C, VSIG1, TLR7, REST, GPC6, NKRF, SLITRK6, NSFL1C, PI4KB, EPHB6, CH25H, POLR3D
Column: 41586_2026_10843_MOESM10_ESM.xlsx-Fig3f-_CDK6-dep_CN_correlation-Unnamed_0

Genes (5): MESD, TCF7L2, FZD5, LGR4, WLS
Column: 41586_2026_10843_MOESM11_ESM.xlsx-Fig4g-_Wnt_illustration-Dependency; 41586_2026_10843_MOESM18_ESM.xlsx-EDFig7k-_Wnt_dep-recurr_mut-WNTGene

Genes (250): FMNL1, FMN2, ARHGAP29, ITGA5, PRKCE, ITGB2, OR14K1, CALR, ARPC3, RAB5A, ITGA4, CDK1, PABPC1, RACK1, IQGAP1, FGD6, CRKL, CSNK2B, KEAP1, EXOC3, SORBS1, TLN1, FMNL2, SPTLC2, GMFB, CTNNB1, ITGB7, ITGA1, PARVA, CDK4, ITGA7, CTTN, BAP1, ITGA2, SYMPK, RAF1, MAP3K7, ITGB8, CYFIP1, ITGA6, PRKRA, PXN, ANKRD28, TMEM9B, ILK, PPP2R1A, ITSN1, FLII, FZD5, DIAPH3, TM9SF1, PPP2CA, RICTOR, WLS, FERMT2, ARPC2, FMN1, NKAIN1, TPBG, DIAPH1, ITGA9, JMY, NISCH, PLD1, RAC1, TCF7L2, TUBB4B, SPTLC1, PDPK1, GNAS, MET, ACTB, GRB7, SHC1, ZFYVE21, KRAS, DNAH2, PFN2, EVL, ARHGAP32, TUBB, ITGA11, EXOC4, MSMO1, PARVB, EEF1E1, DOCK1, PKD1, ARF1, PTPN1, CTNND1, RTN2, ASH1L, TJP1, EPB41L2, PPP1R12A, DOCK2, JUP, KIF2C, NDEL1, PRMT5, MYO9B, MYH9, RAPGEF1, TRIO, MAP3K2, SRC, FECH, PI4KB, PATJ, GAB1, RNF5, TRPM7, QRFPR, DSP, MAPK1, COBL, CDH3, ARHGEF12, ACTG1, HTR2A, VAV3, WDR77, ITGB6, SLC3A2, TERB2, SSH2, CBL, SQLE, ACTR3, RDX, CENPP, CDK6, TCF7L1, TBC1D22A, SOS1, TUBA1B, SPAG16, PIK3CB, PPP2R2A, EZR, EP300, PPP1R15B, ERBB2, DEXI, HTR2C, BIRC6, COX6C, CSNK2A1, ROCK1, DNAH7, CDH2, CIB2, DSG2, KARS1, KDSR, PARD3, MARK2, COP1, PI4K2A, CYFIP2, RHOF, CD14, ARHGEF7, DEF6, DOCK10, DOCK7, DOCK5, SEPHS2, LYN, MYL2, ARHGAP11A, PIKFYVE, PYROXD1, BRAF, DNM2, PRKCZ, LLGL2, CFL2, CFLAR, PPP1CB, ARHGEF28, DST, PPP1CA, ITGAV, TAPT1, ITGA10, SVIL, ARPC4, GPX4, PIK3CA, BCAR1, SGCB, PTK2, PTPN11, PPP2R2D, PRKCA, FGF9, ITGB5, CEP290, ITGA8, GRB2, SNAI2, ARHGAP5, MYH14, EGFR, ABI2, PFN1, ITGA3, CTNNA2, PAK2, MARK3, PPP1CC, TMOD1, GEMIN4, AGAP2, FERMT1, NCKAP1, TFAP4, DLC1, TJAP1, LAMC2, CDH1, ITGB1, MSN, IGF1R, FGF5, NTF3, LTBP2, CFL1, EXOC2, PARD6B, ACTR2, P2RX4, CDC42, ITGB3, PRKCI, PIP5K1A, MAP2K5, ITGB1BP1, TCF7, RACGAP1, ITGB4, RPL27A, FMNL3, WASF3, CTNNA1, APC, VCL, ITGA2B
Column: 41586_2026_10843_MOESM12_ESM.xlsx-Fig5d-_growth_format_effects-test_gene; 41586_2026_10843_MOESM12_ESM.xlsx-Fig5e-_culture_medium_effects-test_gene; 41586_2026_10843_MOESM12_ESM.xlsx-Fig5f-_GF_vs_CM_delta_dep-test_gene; 41586_2026_10843_MOESM20_ESM.xlsx-EDFig9a-_minipool_test_genes-Unnamed_0; 41586_2026_10843_MOESM20_ESM.xlsx-EDFig9fg-_GF_vs_CM_delta_dep-Unnamed_0

Paper: PMC13581591 (part 1 of 2)
